Paper: PMC9649678 (part 2 of 3)
Source: Rummagene, which extracts columns of genes from supplementary tables. Genes are given as human symbols even where the study used another organism, and not in the table's order.

Column: 41467_2022_34581_MOESM11_ESM.xlsx-Supplementary_Fig_7c_s7d-X; 41467_2022_34581_MOESM11_ESM.xlsx-Supplementary_Fig_7c_s7d-gene_name
Genes (1870): A1BG, AARD, ABCC3, ABHD11, ABHD2, ABHD8, ABRACL, ACER3, ACO2, ACOT7, ACP1, ACSL3, ACSS1, ACTA2, ACTB, ACTG1, ACTN4, ACTR2, ACTR3, ACTR3B, ADAR, ADGRV1, ADI1, ADIRF, ADM, AGO2, AGPAT2, AGR2, AGR3, AGRN, AHCY, AHR, AIG1, AK3, AKAP13, AKAP8L, AKAP9, AKIRIN1, AKNA, AKR1B15, AKR1C2, AKR1C3, AKR7A2, AKR7A3, ALB, ALCAM, ALDH3B2, ALDOA, ALG3, ALG8, ALOX15B, ANAPC5, ANGPT2, ANGPTL4, ANKLE2, ANKRD30A, ANKRD30B, ANKRD36, ANO1, ANP32B, ANXA1, ANXA2, ANXA3, ANXA4, AP1G1, AP2A1, AP2S1, APBB2, APOD, APOE, APP, APPBP2, APRT, AQP3, AQP5, AR, ARC, AREG, ARF1, ARF4, ARF5, ARF6, ARFGAP1, ARFGAP3, ARFGEF1, ARFGEF3, ARGLU1, ARHGAP32, ARHGAP40, ARHGDIA, ARHGDIB, ARHGEF17, ARID1B, ARL4A, ARL4C, ARL6IP1, ARLN, ARMCX2, ARPC1B, ARPC3, ARPC5, ARRDC4, ARSA, ASAH1, ASCC3, ASCL2, ASPH, ASS1, ATF3, ATF4, ATF7, ATN1, ATOSA, ATOX1, ATP1A1, ATP1B1, ATP2A2, ATP2B4, ATP5F1A, ATP5F1B, ATP5F1C, ATP5F1D, ATP5MC2, ATP5MC3, ATP5ME, ATP5MF, ATP5MG, ATP5MK, ATP5PD, ATP6AP1, ATP6V0B, ATP6V0C, ATP6V0E2, ATP6V1F, ATP6V1G1, ATRNL1, ATXN2, AZGP1, B2M, BABAM1, BACE2, BAG3, BAMBI, BANF1, BARX2, BAZ1B, BBLN, BBOF1, BCAP31, BCLAF1, BDP1, BEX3, BHLHE40, BICDL2, BIN1, BLOC1S1, BLTP1, BLTP2, BLVRA, BLVRB, BMP7, BNIP3, BOD1, BOLA1, BORCS5, BPIFB2, BPTF, BRD2, BRD9, BRIX1, BRK1, BRWD1, BSCL2, BSG, BST2, BTF3, BTG1, BTG2, BTRC, BZW1, BZW2, C11orf98, C12orf57, C12orf75, C18orf32, C19orf33, C1QBP, C1orf122, C6orf62, C8orf76, CA12, CACNA1D, CACNB4, CALD1, CALM1, CALML5, CALR, CANT1, CANX, CAP1, CAPG, CAPN8, CAPNS1, CAPZA1, CAPZB, CARD16, CARD8, CASP14, CAST, CATSPERB, CAVIN1, CBX4, CCDC124, CCDC14, CCDC34, CCDC47, CCDC74A, CCL2, CCL28, CCL4L2, CCL5, CCN1, CCNB2, CCND1, CCNI, CCNK, CCNL1, CCNL2, CCNO, CCT3, CCT5, CCT6A, CCT8, CD164, CD24, CD27, CD2AP, CD36, CD44, CD46, CD47, CD52, CD55, CD59, CD63, CD74, CD83, CD9, CD99, CDC42BPA, CDC5L, CDH1, CDH3, CDK12, CDK5RAP3, CEACAM5, CEACAM6, CEBPB, CEBPD, CEBPG, CEP15, CEP295, CEP350, CEP63, CEP95, CERCAM, CERS4, CFAP44, CFAP69, CFAP70, CFL1, CGN, CHCHD10, CHCHD2, CHCHD5, CHD2, CHD3, CHD6, CHID1, CHML, CHMP1B, CHMP4B, CHMP5, CHPF, CHPT1, CHURC1, CIAO2B, CIRBP, CISD1, CISH, CITED2, CITED4, CKAP4, CKS2, CLCN3, CLDN10, CLDN3, CLDN4, CLDN6, CLDN7, CLEC2D, CLEC3A, CLIC1, CLIP1, CLK1, CLNS1A, CLTA, CLTB, CLTC, CLU, CMBL, CMTR2, CNDP2, CNIH4, CNN2, COA1, COA6, COG4, COL9A2, COMMD6, COMT, COMTD1, COPA, COPB1, COPB2, COPE, CORO1A, COX14, COX17, COX20, COX4I1, COX5A, COX5B, COX6A1, COX6B1, COX6C, COX7A2, COX7C, COX8A, COXFA4, COXFA4L2, CPD, CPLANE1, CPNE1, CRABP2, CRACR2B, CREB3L1, CREBZF, CRELD1, CRIP1, CRIPT, CRYBG3, CSNK1A1, CSNK1D, CSNK2A1, CSNK2B, CSRP1, CSRP2, CST3, CST6, CSTA, CSTB, CTNND1, CTSB, CTSC, CTSD, CTSH, CTSL, CWC25, CX3CL1, CXCL13, CXCL17, CXCL8, CXCR4, CXXC5, CYB561, CYB5A, CYCS, CYP4B1, CYP51A1, CYSTM1, CYTH2, DAD1, DALRD3, DAP, DARS1, DAZAP2, DBI, DBNDD2, DBNL, DCAF13, DCDC2, DCXR, DDA1, DDAH2, DDC, DDHD1, DDOST, DDRGK1, DDT, DDX17, DDX24, DDX3X, DDX5, DENND4C, DGAT2, DHPS, DHRS2, DHRS7, DHX36, DHX9, DIAPH1, DICER1, DIP2A, DLGAP4, DLK1, DMKN, DNAH14, DNAJA1, DNAJA4, DNAJB1, DNAJB6, DNAJB9, DNAJC10, DNAJC12, DNAJC19, DNAJC3, DNAJC4, DNALI1, DOCK3, DOCK4, DOK2, DOP1B, DPP9, DRAM1, DSP, DST, DSTN, DUSP1, DUSP10, DUSP2, DUSP4, DUSP5, DUSP6, DYNC1H1, DYNC1I2, DYNC2I1, DYNC2LI1, DYNLL1, DYNLT1, EAF2, EBNA1BP2, EBPL, ECHDC2, ECHDC3, ECHS1, ECSIT, EDEM3, EDF1, EDN2, EEF1A1, EEF1D, EEF1G, EEF2, EEIG2, EFHD1, EFNA1, EFR3A, EGLN2, EGLN3, EGR1, EGR2, EGR3, EHF, EHMT1, EI24, EIF1, EIF2AK2, EIF2S2, EIF3B, EIF3D, EIF3F, EIF3L, EIF4A1, EIF4A2, EIF4A3, EIF4E2, EIF4EBP1, EIF4G1, EIF4G2, EIF4H, EIF5, EIF5A, EIF6, ELF1, ELF3, ELL2, ELOB, ELOC, ELOF1, ELOVL1, EMC7, EMD, ENO1, ENSA, EP300, EPCAM, EPHX1, EPPK1, EPS8L2, ERBB2, ERH, ERLEC1, ERMP1, ERO1A, ERRFI1, ETS2, ETV5, EVL, EZR, F11R, FA2H, FABP5, FADS2, FAIM, FAM133B, FAM221A, FARP1, FASN, FAU, FBL, FBP1, FBXL6, FBXO7, FDPS, FES, FGD6, FHL2, FIS1, FKBP10, FKBP14, FKBP1A, FKBP2, FKBP4, FKBP8, FLNB, FMC1, FNBP1, FNBP1L, FNBP4, FNIP2, FOS, FOSB, FOXA1, FOXJ3, FOXP1, FOXRED2, FTCD, FTH1, FTO, FUS, FXYD3, FXYD5, FYB1, G3BP2, G6PD, GADD45B, GADD45G, GADD45GIP1, GALNT2, GALNT3, GALNT7, GAPDH, GAPVD1, GATA3, GBP2, GBP5, GCC2, GCHFR, GDF15, GDI2, GFPT1, GFRA1, GGCT, GGH, GHITM, GIGYF1, GIMAP4, GINM1, GK, GK5, GLA, GLG1, GLO1, GMDS, GNAS, GNB2, GNG5, GNL3, GOLGA2, GOLGA4, GOLGA8A, GOLGA8B, GOLGB1, GOLPH3, GOT2, GPAT4, GPATCH11, GPBP1, GPC1, GPCPD1, GPI, GPRC5C, GRB2, GRB7, GRHPR, GRN, GSDMB, GSE1, GSN, GSPT1, GSTA4, GSTM1, GSTM3, GSTP1, GTF2I, GTF3A, GUK1, H1-10, H2AC25, H2AC6, H2AJ, H2AZ1, H2AZ2, H3-3A, H3-3B, HACD3, HAUS8, HAX1, HBS1L, HCFC1R1, HDAC2, HEBP1, HEBP2, HECTD1, HECTD4, HELZ, HERC4, HERPUD1, HES1, HES4, HES6, HIF1A, HIGD2A, HINT1, HK2, HLA-A, HLA-B, HLA-C, HLA-DPA1, HLA-DPB1, HLA-DQA1, HLA-DQB1, HLA-DRA, HLA-DRB1, HLA-E, HM13, HMG20B, HMGA1, HMGB1, HMGB2, HMGCS1, HMGN1, HNRNPA1, HNRNPA3, HNRNPAB, HNRNPDL, HNRNPH1, HNRNPU, HOOK1, HOXB2, HOXC10, HOXC13, HRAS, HSBP1, HSBP1L1, HSCB, HSD17B1, HSP90AA1, HSP90AB1, HSP90B1, HSPA1A, HSPA1B, HSPA5, HSPA6, HSPA8, HSPA9, HSPB1, HSPD1, HSPE1, HSPH1, HTATIP2, HYDIN, HYPK, IAH1, IARS2, ICA1, ICAM1, ICAM3, ID1, ID2, ID3, IDH1, IER2, IER3, IER5, IER5L, IFI16, IFI27, IFI44L, IFI6, IFIH1, IFIT1, IFIT2, IFITM1, IFITM2, IFITM3, IFNGR1, IFT57, IGF2R, IGFBP5, IL32, ILF2, IMPA2, IMPACT, IMPDH2, INPP4B, INPP5D, INPPL1, INSIG1, INTS1, IQGAP1, IRF1, IRF2BP2, IRF2BPL, IRF7, IRX3, ISG15, ISG20, ISOC2, ITGB1BP1, ITM2B, ITPKC, ITPR1, ITPR2, JMJD1C, JPT1, JUN, JUNB, JUND, JUP, KAT7, KCNE4, KCNK6, KCNMA1, KCTD1, KDELR1, KDELR3, KDM5B, KDM6A, KDM6B, KIAA0319L, KIAA1671, KIF9, KLC1, KLF2, KLF4, KLF6, KLHDC4, KLHL24, KMT2C, KPNA4, KRCC1, KREMEN1, KRT17, KRT18, KRT19, KRT23, KRT6A, KRT7, KRT8, KRT81, KRT86, KRTCAP2, LACTB2, LAMP1, LARP4B, LCN2, LCP1, LDHA, LDHB, LDLR, LENG8, LGALS1, LGALS3, LGALS3BP, LGALS7, LGALS7B, LGMN, LIMCH1, LIMD2, LLGL2, LMLN, LMTK3, LNPEP, LPP, LPXN, LRIG1, LRIG3, LRP1B, LRRC26, LRRC42, LRRFIP1, LRRIQ1, LSG1, LSM4, LSM5, LSP1, LTAP1, LTB4R, LTF, LTN1, LY6E, LYPD6B, M6PR, MACC1, MACF1, MACROD1, MAD2L2, MAF1, MAFB, MAGED1, MAGOH, MAML2, MAN2C1, MANF, MAOB, MAP1LC3A, MAP1LC3B, MAP3K13, MAP3K8, MAP4, MAP7, MAPK10, MAPRE1, MARCKS, MARCKSL1, MARF1, MAT2A, MBD5, MBOAT2, MBTD1, MCL1, MCRIP1, MCUR1, MDFI, MDH2, MDK, MDM4, MED1, MED13L, MED15, MED17, MED23, MEF2C, METTL26, METTL5, METTL9, MGLL, MGP, MGST1, MGST3, MIA2, MIA3, MICOS10, MIDEAS, MIEN1, MIF, MIPOL1, MKLN1, MLPH, MLXIP, MMAB, MMD, MOK, MON2, MPC1, MPC2, MPDZ, MPG, MPLKIP, MRFAP1, MRPL11, MRPL13, MRPL18, MRPL22, MRPL23, MRPL24, MRPL27, MRPL32, MRPL33, MRPL34, MRPL40, MRPL49, MRPL51, MRPL55, MRPS10, MRPS15, MRPS18C, MRPS24, MRPS34, MRPS35, MRPS6, MSI2, MSRB2, MT-ATP6, MT-ATP8, MT-CO1, MT-ND1, MT-ND2, MT-ND4, MT-ND4L, MT-ND5, MT1F, MT1M, MT1X, MTAP, MTDH, MTMR4, MTSS2, MUC1, MUC2, MUC5AC, MUC6, MUCL1, MVB12A, MVD, MX1, MXRA8, MYADM, MYC, MYDGF, MYL12A, MYL12B, MYL6, MYL9, MYO10, MYO1B, MYO1E, MYO9A, MYSM1, MZB1, MZT2A, N4BP2L2, NAAA, NACA, NAMPT, NARS2, NAXE, NCBP2AS2, NCLN, NCOA7, NCOR1, NDFIP1, NDP, NDUFA1, NDUFA11, NDUFA3, NDUFA7, NDUFA8, NDUFA9, NDUFAB1, NDUFAF6, NDUFB10, NDUFB11, NDUFB2, NDUFB3, NDUFB4, NDUFB5, NDUFB7, NDUFC1, NDUFC2, NDUFS1, NDUFS4, NDUFS5, NDUFS6, NDUFS8, NECTIN4, NEDD4L, NELFCD, NEMF, NET1, NFE2L2, NFIA, NFIB, NFIC, NFKBIA, NFKBIZ, NHERF2, NHP2, NICOL1, NIFK, NIPBL, NIPSNAP2, NKTR, NMB, NME1, NME2, NME3, NME4, NOL7, NOP10, NOP14, NOP53, NOP58, NOSIP, NPC2, NPDC1, NPEPPS, NPIPB5, NPPC, NPY1R, NR4A1, NR4A2, NRBF2, NSMCE1, NSRP1, NSUN6, NUBP2, NUCB2, NUCLEOLIN, NUDT16L1, NUDT5, NUDT8, NUFIP2, NUPR1, OAS1, OAS2, OAZ1, OBSCN, OCEL1, ODAD3, ODF2, ODF2L, OGA, OGT, ONECUT2, ORMDL2, ORMDL3, OS9, OSBPL10, OSBPL9, OSTF1, OTUB1, P4HB, PA2G4, PABPC1, PABPN1, PACSIN2, PAFAH1B1, PAFAH1B3, PAIP1, PAK2, PALLD, PAM16, PAPSS2, PAQR6, PARD3, PARK7, PARP1, PARP9, PATJ, PBX1, PCBD1, PCBP1, PCBP2, PCED1B, PCMT1, PCMTD1, PCOLCE, PDAP1, PDCD4, PDCD5, PDIA3, PDIA4, PDIA5, PDIA6, PDK4, PDLIM1, PDLIM3, PDLIM7, PDRG1, PDXDC1, PDZD2, PDZK1IP1, PEA15, PEBP1, PEG10, PELI1, PER2, PERP, PET100, PFDN2, PFDN5, PFKP, PFN1, PFN2, PGAM1, PGAP3, PGK1, PGLS, PGRMC1, PHAX, PHB1, PHC3, PHF3, PHGDH, PHIP, PHKA2, PHLDA1, PHLDA2, PHLDA3, PHLDB2, PHOSPHO2, PHYH, PI15, PIEZO1, PIGX, PIK3R1, PILRB, PIM3, PIP, PIR, PISD, PITX1, PKIB, PKM, PLAAT2, PLAAT3, PLAAT4, PLAT, PLAUR, PLCG1, PLD3, PLEKHF2, PLK2, PLPP2, PLXNA3, PLXNB1, PMAIP1, PMP22, PNISR, PNMT, PNPLA2, PNPLA8, POLD2, POLD4, POLDIP2, POLDIP3, POLR2E, POLR2G, POLR2K, POLR2L, POP7, POR, PPA1, PPDPF, PPFIA1, PPIA, PPIB, PPP1CB, PPP1R10, PPP1R14B, PPP1R15A, PPP1R15B, PPP1R1B, PPP2R1A, PPP2R5C, PPP3CC, PPP4C, PPT1, PRDX1, PRDX4, PRDX5, PRDX6, PRELID1, PRKAA1, PRKDC, PRLR, PRNP, PRP4K, PRPF19, PRPF6, PRR13, PRR14L, PRR15, PRRC1, PRRC2B, PRRC2C, PRSS23, PSAP, PSCA, PSMA1, PSMA2, PSMA4, PSMA7, PSMB1, PSMB10, PSMB2, PSMB3, PSMB5, PSMB6, PSMB9, PSMC4, PSMD11, PSMD13, PSMD4, PSMD8, PSME1, PSME2, PSME3IP1, PSME4, PTBP3, PTGES, PTGES3, PTK2, PTMA, PTMS, PTPN6, PTPRC, PTPRF, PTPRK, PTRH2, PTS, PTTG1IP, PUF60, PXDN, PXMP4, PYCR1, RAB11A, RAB11FIP1, RAB13, RAB18, RAB1B, RAB25, RAB29, RAB34, RAB38, RAB3IP, RAB4A, RAB5A, RABGGTB, RAC1, RAC2, RACK1, RAD21, RALA, RALBP1, RALGAPA1, RALGAPA2, RALY, RAMP1, RAMP3, RAN, RANBP1, RANBP2, RAP1B, RAP2C, RASD1, RASEF, RASL11A, RB1CC1, RBBP8, RBFA, RBIS, RBL2, RBM17, RBM25, RBM3, RBM39, RBP1, RBX1, RCAN1, RCN1, RCN2, REEP5, REEP6, REPIN1, RGCC, RGS10, RHEB, RHOB, RHOBTB3, RHOC, RHOG, RHOV, RIF1, RIGI, RILPL2, RIMKLB, RNASET2, RND1, RND3, RNF139, RNF181, RNF187, RNF19A, RNF213, RNF39, RNFT1, RNPS1, RO60, ROMO1, RPA3, RPAIN, RPL10, RPL10A, RPL11, RPL12, RPL13, RPL13A, RPL14, RPL17, RPL18, RPL18A, RPL19, RPL21, RPL22, RPL23, RPL23A, RPL24, RPL26, RPL26L1, RPL27, RPL27A, RPL28, RPL29, RPL3, RPL30, RPL31, RPL32, RPL34, RPL35, RPL35A, RPL36, RPL36A, RPL36AL, RPL37, RPL37A, RPL38, RPL39, RPL4, RPL41, RPL5, RPL6, RPL7, RPL7A, RPL7L1, RPL8, RPL9, RPLP0, RPLP1, RPLP2, RPN1, RPN2, RPS10, RPS11, RPS12, RPS13, RPS14, RPS15, RPS15A, RPS16, RPS18, RPS19, RPS2, RPS20, RPS21, RPS23, RPS24, RPS25, RPS26, RPS27, RPS27A, RPS28, RPS29, RPS3, RPS3A, RPS4X, RPS5, RPS6, RPS6KA5, RPS6KB1, RPS7, RPS8, RPS9, RPSA, RSL1D1, RSRC2, RTN3, RTRAF, S100A10, S100A11, S100A13, S100A14, S100A16, S100A4, S100A6, S100A7, S100A7A, S100A8, S100A9, S100P, SAA1, SAC3D1, SACK1F, SAMD9, SAP18, SAR1B, SCCPDH, SCD, SCGB1D2, SCGB2A1, SCGB2A2, SCPEP1, SCUBE2, SDC1, SDCBP, SDHA, SDHAF3, SDHD, SEC11A, SEC14L2, SEC16A, SEC31A, SEC61B, SEC61G, SEC63, SELENBP1, SELENOH, SELENOM, SELENOP, SEMA4A, SEPHS2, SERF2, SERHL2, SERINC2, SERINC3, SERP1, SERPINA1, SERPING1, SERPINH1, SERTAD4, SET, SETD5, SETX, SEZ6L2, SF1, SF3A2, SF3B1, SF3B5, SFI1, SFSWAP, SFT2D1, SGSM2, SH3BGRL3, SH3GLB2, SH3PXD2B, SHOC2, SIDT1, SLAIN2, SLC16A3, SLC17A5, SLC20A1, SLC20A2, SLC25A1, SLC25A29, SLC25A3, SLC25A33, SLC25A37, SLC25A4, SLC25A5, SLC25A6, SLC30A7, SLC39A1, SLC39A4, SLC39A6, SLC3A2, SLC44A4, SLC50A1, SLC5A3, SLC5A6, SLC66A3, SLC7A5, SLC7A8, SLPI, SMARCA5, SMARCAD1, SMARCC2, SMCHD1, SMCO4, SMG1, SMIM14, SMIM22, SMIM26, SMIM30, SMS, SMTN, SNAP23, SNCG, SNF8, SNRPA, SNRPB2, SNRPD1, SNRPD2, SNRPF, SNRPG, SNU13, SNX3, SNX5, SNX9, SOCS1, SOCS3, SOCS7, SOD1, SOD2, SON, SOX2, SOX9, SP110, SPAG7, SPAG9, SPATA20, SPCS2, SPG7, SPICE1, SPIN3, SPINT1, SPINT2, SPTAN1, SPTBN1, SPTLC2, SPTSSA, SQSTM1, SREBF1, SREK1, SRGN, SRM, SRP14, SRP9, SRPK1, SRPRB, SRRM1, SRRM2, SRSF1, SRSF11, SRSF3, SRSF5, SRSF6, SRSF9, SSBP1, SSBP4, SSH2, SSR1, SSR2, SSR3, SSR4, SSU72, ST13, ST3GAL1, STARD10, STAT1, STAT3, STAU1, STAU2, STEAP4, STK17B, STK32C, STMN1, STMND1, STRAP, STX16, SUB1, SUCO, SUGP2, SUMO2, SUMO3, SUPT5H, SUPT6H, SURF1, SURF4, SUSD2, SYCP2, SYNE2, SYNGR1, SYNGR2, SYPL1, SYT1, TACO1, TACSTD2, TAF15, TAF1D, TAF7, TAGLN2, TALDO1, TANC1, TANC2, TAOK1, TAP1, TASOR2, TATDN1, TAX1BP1, TBCA, TBL1XR1, TBX10, TC2N, TCAP, TCP1, TEAD1, TERF1, TEX2, TFAP2A, TFF1, TFF3, TFPI2, TGIF1, THBS1, THEM6, THOC2, THRA, TIA1, TIMM13, TIMM17B, TIMM23B, TIMP1, TIPARP, TKFC, TLN1, TM4SF1, TM7SF2, TMBIM6, TMC5, TMCO1, TMED10, TMED2, TMED3, TMED9, TMEM106C, TMEM109, TMEM134, TMEM141, TMEM147, TMEM14C, TMEM165, TMEM167A, TMEM179B, TMEM203, TMEM205, TMEM208, TMEM258, TMEM263, TMEM45A, TMEM50A, TMEM59, TMEM86A, TMEM87A, TMEM87B, TMF1, TMOD3, TMSB10, TMSB15A, TMSB4X, TMT1A, TMX4, TNF, TNFAIP3, TNFRSF12A, TNFSF10, TNK2, TNRC18, TOB1, TOMM20, TOMM22, TOMM5, TOMM7, TOP1, TOR1AIP2, TP53BP1, TP53INP2, TPI1, TPM1, TPM3, TPM4, TPR, TPT1, TRA2A, TRAF4, TRAF7, TRAM1, TRIB1, TRIM47, TRIP10, TRIP11, TRIP12, TRIR, TRMT10C, TRMT112, TRPM2, TRPM4, TRPS1, TRUB2, TSC22D1, TSC22D3, TSKU, TSPAN1, TSPAN13, TSPO, TSSC4, TTC3, TTC6, TTC7A, TTLL4, TTLL5, TUBA1A, TUBA1B, TUBA1C, TUBB, TUBB3, TUBB4B, TUFM, TUFT1, TUT4, TXN, TXNDC17, TXNIP, TXNL1, TXNL4A, TYMP, U2AF1, U2SURP, UBA52, UBB, UBC, UBD, UBE2E1, UBE2E3, UBE2H, UBE2I, UBE2L6, UBE2Z, UBL5, UBN2, UBXN4, UCP2, UFC1, UFM1, UGCG, UHMK1, ULK1, ULK3, ULK4, UNC13A, UQCC5, UQCR10, UQCR11, UQCRH, UQCRQ, URM1, UROS, USE1, USP14, USP34, USP37, USP40, USP54, USP9X, UTRN, UVRAG, UVSSA, UXT, VASN, VBP1, VCL, VDAC1, VDAC2, VEGFA, VIRMA, VKORC1L1, VMP1, VPS13A, VPS13B, VPS13C, VPS28, VPS37B, VSNL1, VTCN1, VTI1B, VWA8, WAC, WBP1, WDR1, WDR45B, WDR48, WDR6, WDR83OS, WEE1, WFDC2, WHR1, WSB1, XBP1, XPNPEP3, XPO1, XRCC5, XRCC6, YBX1, YPEL2, YPEL5, YWHAG, YWHAH, YWHAQ, YWHAZ, ZBTB35, ZBTB43, ZC3H12A, ZC3H7A, ZC3HAV1, ZFAND2A, ZFAND5, ZFAND6, ZFP36, ZFP36L1, ZFP36L2, ZFPL1, ZG16B, ZKSCAN1, ZMAT4, ZMIZ1, ZMIZ2, ZMYM2, ZMYND8, ZNF10, ZNF207, ZNF385A, ZNF552, ZNF577, ZNF638, ZNF652, ZNF66, ZNF703, ZNF711, ZNF814, ZNF841, ZNF91, ZNFX1, ZNG1E, ZNHIT2, ZNHIT3, ZRANB2, ZSWIM6, ZYX

Column: 41467_2022_34581_MOESM7_ESM.csv--X; 41467_2022_34581_MOESM7_ESM.csv--gene_name
Caption: excluded and the transcriptome signature of the other 5 patients was calculated (Supplementary data **4**)  Supplementary Data 4
Genes (1871): A1BG, AARD, ABCC3, ABHD11, ABHD2, ABHD8, ABRACL, ACER3, ACO2, ACOT7, ACP1, ACSL3, ACSS1, ACTA2, ACTB, ACTG1, ACTN4, ACTR2, ACTR3, ACTR3B, ADAR, ADGRV1, ADI1, ADIRF, ADM, AGO2, AGPAT2, AGR2, AGR3, AGRN, AHCY, AHR, AIG1, AK3, AKAP13, AKAP8L, AKAP9, AKIRIN1, AKNA, AKR1B15, AKR1C2, AKR1C3, AKR7A2, AKR7A3, ALB, ALCAM, ALDH3B2, ALDOA, ALG3, ALG8, ALOX15B, ANAPC5, ANGPT2, ANGPTL4, ANKLE2, ANKRD30A, ANKRD30B, ANKRD36, ANO1, ANP32B, ANXA1, ANXA2, ANXA3, ANXA4, AP1G1, AP2A1, AP2S1, APBB2, APOD, APOE, APP, APPBP2, APRT, AQP3, AQP5, AR, ARC, AREG, ARF1, ARF4, ARF5, ARF6, ARFGAP1, ARFGAP3, ARFGEF1, ARFGEF3, ARGLU1, ARHGAP32, ARHGAP40, ARHGDIA, ARHGDIB, ARHGEF17, ARID1B, ARL4A, ARL4C, ARL6IP1, ARLN, ARMCX2, ARPC1B, ARPC3, ARPC5, ARRDC4, ARSA, ASAH1, ASCC3, ASCL2, ASPH, ASS1, ATF3, ATF4, ATF7, ATN1, ATOSA, ATOX1, ATP1A1, ATP1B1, ATP2A2, ATP2B4, ATP5F1A, ATP5F1B, ATP5F1C, ATP5F1D, ATP5MC2, ATP5MC3, ATP5ME, ATP5MF, ATP5MG, ATP5MK, ATP5PD, ATP6AP1, ATP6V0B, ATP6V0C, ATP6V0E2, ATP6V1F, ATP6V1G1, ATRNL1, ATXN2, AZGP1, B2M, BABAM1, BACE2, BAG3, BAMBI, BANF1, BARX2, BAZ1B, BBLN, BBOF1, BCAP31, BCLAF1, BDP1, BEX3, BHLHE40, BICDL2, BIN1, BLOC1S1, BLTP1, BLTP2, BLVRA, BLVRB, BMP7, BNIP3, BOD1, BOLA1, BORCS5, BPIFB2, BPTF, BRD2, BRD9, BRIX1, BRK1, BRWD1, BSCL2, BSG, BST2, BTF3, BTG1, BTG2, BTRC, BZW1, BZW2, C11orf98, C12orf57, C12orf75, C18orf32, C19orf33, C1QBP, C1orf122, C6orf62, C8orf76, CA12, CACNA1D, CACNB4, CALD1, CALM1, CALML5, CALR, CANT1, CANX, CAP1, CAPG, CAPN8, CAPNS1, CAPZA1, CAPZB, CARD16, CARD8, CASP14, CAST, CATSPERB, CAVIN1, CBX4, CCDC124, CCDC14, CCDC34, CCDC47, CCDC74A, CCL2, CCL28, CCL4L2, CCL5, CCN1, CCNB2, CCND1, CCNI, CCNK, CCNL1, CCNL2, CCNO, CCT3, CCT5, CCT6A, CCT8, CD164, CD24, CD27, CD2AP, CD36, CD44, CD46, CD47, CD52, CD55, CD59, CD63, CD74, CD83, CD9, CD99, CDC42BPA, CDC5L, CDH1, CDH3, CDK12, CDK5RAP3, CEACAM5, CEACAM6, CEBPB, CEBPD, CEBPG, CEP15, CEP295, CEP350, CEP63, CEP95, CERCAM, CERS4, CFAP44, CFAP69, CFAP70, CFL1, CGN, CHCHD10, CHCHD2, CHCHD5, CHD2, CHD3, CHD6, CHID1, CHML, CHMP1B, CHMP4B, CHMP5, CHPF, CHPT1, CHURC1, CIAO2B, CIRBP, CISD1, CISH, CITED2, CITED4, CKAP4, CKS2, CLCN3, CLDN10, CLDN3, CLDN4, CLDN6, CLDN7, CLEC2D, CLEC3A, CLIC1, CLIP1, CLK1, CLNS1A, CLTA, CLTB, CLTC, CLU, CMBL, CMTR2, CNDP2, CNIH4, CNN2, COA1, COA6, COG4, COL9A2, COMMD6, COMT, COMTD1, COPA, COPB1, COPB2, COPE, CORO1A, COX14, COX17, COX20, COX4I1, COX5A, COX5B, COX6A1, COX6B1, COX6C, COX7A2, COX7C, COX8A, COXFA4, COXFA4L2, CPD, CPLANE1, CPNE1, CRABP2, CRACR2B, CREB3L1, CREBZF, CRELD1, CRIP1, CRIPT, CRYBG3, CSNK1A1, CSNK1D, CSNK2A1, CSNK2B, CSRP1, CSRP2, CST3, CST6, CSTA, CSTB, CTNND1, CTSB, CTSC, CTSD, CTSH, CTSL, CWC25, CX3CL1, CXCL13, CXCL17, CXCL8, CXCR4, CXXC5, CYB561, CYB5A, CYCS, CYP4B1, CYP51A1, CYSTM1, CYTH2, DAD1, DALRD3, DAP, DARS1, DAZAP2, DBI, DBNDD2, DBNL, DCAF13, DCDC2, DCXR, DDA1, DDAH2, DDC, DDHD1, DDOST, DDRGK1, DDT, DDX17, DDX24, DDX3X, DDX5, DENND4C, DGAT2, DHPS, DHRS2, DHRS7, DHX36, DHX9, DIAPH1, DICER1, DIP2A, DLGAP4, DLK1, DMKN, DNAH14, DNAJA1, DNAJA4, DNAJB1, DNAJB6, DNAJB9, DNAJC10, DNAJC12, DNAJC19, DNAJC3, DNAJC4, DNALI1, DOCK3, DOCK4, DOK2, DOP1B, DPP9, DRAM1, DSP, DST, DSTN, DUSP1, DUSP10, DUSP2, DUSP4, DUSP5, DUSP6, DYNC1H1, DYNC1I2, DYNC2I1, DYNC2LI1, DYNLL1, DYNLT1, EAF2, EBNA1BP2, EBPL, ECHDC2, ECHDC3, ECHS1, ECSIT, EDEM3, EDF1, EDN2, EEF1A1, EEF1D, EEF1G, EEF2, EEIG2, EFHD1, EFNA1, EFR3A, EGLN2, EGLN3, EGR1, EGR2, EGR3, EHF, EHMT1, EI24, EIF1, EIF2AK2, EIF2S2, EIF3B, EIF3D, EIF3F, EIF3L, EIF4A1, EIF4A2, EIF4A3, EIF4E2, EIF4EBP1, EIF4G1, EIF4G2, EIF4H, EIF5, EIF5A, EIF6, ELF1, ELF3, ELL2, ELOB, ELOC, ELOF1, ELOVL1, EMC7, EMD, ENO1, ENSA, EP300, EPCAM, EPHX1, EPPK1, EPS8L2, ERBB2, ERH, ERLEC1, ERMP1, ERO1A, ERRFI1, ETS2, ETV5, EVL, EZR, F11R, FA2H, FABP5, FADS2, FAIM, FAM133B, FAM221A, FARP1, FASN, FAU, FBL, FBP1, FBXL6, FBXO7, FDPS, FES, FGD6, FHL2, FIS1, FKBP10, FKBP14, FKBP1A, FKBP2, FKBP4, FKBP8, FLNB, FMC1, FNBP1, FNBP1L, FNBP4, FNIP2, FOS, FOSB, FOXA1, FOXJ3, FOXP1, FOXRED2, FTCD, FTH1, FTO, FUS, FXYD3, FXYD5, FYB1, G3BP2, G6PD, GADD45B, GADD45G, GADD45GIP1, GALNT2, GALNT3, GALNT7, GAPDH, GAPVD1, GATA3, GBP2, GBP5, GCC2, GCHFR, GDF15, GDI2, GFPT1, GFRA1, GGCT, GGH, GHITM, GIGYF1, GIMAP4, GINM1, GK, GK5, GLA, GLG1, GLO1, GMDS, GNAS, GNB2, GNG5, GNL3, GOLGA2, GOLGA4, GOLGA8A, GOLGA8B, GOLGB1, GOLPH3, GOT2, GPAT4, GPATCH11, GPBP1, GPC1, GPCPD1, GPI, GPRC5C, GRB2, GRB7, GRHPR, GRN, GSDMB, GSE1, GSN, GSPT1, GSTA4, GSTM1, GSTM3, GSTP1, GTF2I, GTF3A, GUK1, H1-10, H2AC25, H2AC6, H2AJ, H2AZ1, H2AZ2, H3-3A, H3-3B, HACD3, HAUS8, HAX1, HBS1L, HCFC1R1, HDAC2, HEBP1, HEBP2, HECTD1, HECTD4, HELZ, HERC4, HERPUD1, HES1, HES4, HES6, HIF1A, HIGD2A, HINT1, HK2, HLA-A, HLA-B, HLA-C, HLA-DPA1, HLA-DPB1, HLA-DQA1, HLA-DQB1, HLA-DRA, HLA-DRB1, HLA-E, HM13, HMG20B, HMGA1, HMGB1, HMGB2, HMGCS1, HMGN1, HNRNPA1, HNRNPA3, HNRNPAB, HNRNPDL, HNRNPH1, HNRNPU, HOOK1, HOXB2, HOXC10, HOXC13, HRAS, HSBP1, HSBP1L1, HSCB, HSD17B1, HSP90AA1, HSP90AB1, HSP90B1, HSPA1A, HSPA1B, HSPA5, HSPA6, HSPA8, HSPA9, HSPB1, HSPD1, HSPE1, HSPH1, HTATIP2, HYDIN, HYPK, IAH1, IARS2, ICA1, ICAM1, ICAM3, ID1, ID2, ID3, IDH1, IER2, IER3, IER5, IER5L, IFI16, IFI27, IFI44L, IFI6, IFIH1, IFIT1, IFIT2, IFITM1, IFITM2, IFITM3, IFNGR1, IFT57, IGF2R, IGFBP5, IL32, ILF2, IMPA2, IMPACT, IMPDH2, INPP4B, INPP5D, INPPL1, INSIG1, INTS1, IQGAP1, IRF1, IRF2BP2, IRF2BPL, IRF7, IRX3, ISG15, ISG20, ISOC2, ITGB1BP1, ITM2B, ITPKC, ITPR1, ITPR2, JMJD1C, JPT1, JUN, JUNB, JUND, JUP, KAT7, KCNE4, KCNK6, KCNMA1, KCTD1, KDELR1, KDELR3, KDM5B, KDM6A, KDM6B, KIAA0319L, KIAA1671, KIF9, KLC1, KLF2, KLF4, KLF6, KLHDC4, KLHL24, KMT2C, KPNA4, KRCC1, KREMEN1, KRT17, KRT18, KRT19, KRT23, KRT6A, KRT7, KRT8, KRT81, KRT86, KRTCAP2, LACTB2, LAMP1, LARP4B, LCN2, LCP1, LDHA, LDHB, LDLR, LENG8, LGALS1, LGALS3, LGALS3BP, LGALS7, LGALS7B, LGMN, LIMCH1, LIMD2, LLGL2, LMLN, LMTK3, LNPEP, LPP, LPXN, LRIG1, LRIG3, LRP1B, LRRC26, LRRC42, LRRFIP1, LRRIQ1, LSG1, LSM4, LSM5, LSP1, LTAP1, LTB4R, LTF, LTN1, LY6E, LYPD6B, M6PR, MACC1, MACF1, MACROD1, MAD2L2, MAF1, MAFB, MAGED1, MAGOH, MAML2, MAN2C1, MANF, MAOB, MAP1LC3A, MAP1LC3B, MAP3K13, MAP3K8, MAP4, MAP7, MAPK10, MAPRE1, MARCHF6, MARCKS, MARCKSL1, MARF1, MAT2A, MBD5, MBOAT2, MBTD1, MCL1, MCRIP1, MCUR1, MDFI, MDH2, MDK, MDM4, MED1, MED13L, MED15, MED17, MED23, MEF2C, METTL26, METTL5, METTL9, MGLL, MGP, MGST1, MGST3, MIA2, MIA3, MICOS10, MIDEAS, MIEN1, MIF, MIPOL1, MKLN1, MLPH, MLXIP, MMAB, MMD, MOK, MON2, MPC1, MPC2, MPDZ, MPG, MPLKIP, MRFAP1, MRPL11, MRPL13, MRPL18, MRPL22, MRPL23, MRPL24, MRPL27, MRPL32, MRPL33, MRPL34, MRPL40, MRPL49, MRPL51, MRPL55, MRPS10, MRPS15, MRPS18C, MRPS24, MRPS34, MRPS35, MRPS6, MSI2, MSRB2, MT-ATP6, MT-ATP8, MT-CO1, MT-ND1, MT-ND2, MT-ND4, MT-ND4L, MT-ND5, MT1F, MT1M, MT1X, MTAP, MTDH, MTMR4, MTSS2, MUC1, MUC2, MUC5AC, MUC6, MUCL1, MVB12A, MVD, MX1, MXRA8, MYADM, MYC, MYDGF, MYL12A, MYL12B, MYL6, MYL9, MYO10, MYO1B, MYO1E, MYO9A, MYSM1, MZB1, MZT2A, N4BP2L2, NAAA, NACA, NAMPT, NARS2, NAXE, NCBP2AS2, NCLN, NCOA7, NCOR1, NDFIP1, NDP, NDUFA1, NDUFA11, NDUFA3, NDUFA7, NDUFA8, NDUFA9, NDUFAB1, NDUFAF6, NDUFB10, NDUFB11, NDUFB2, NDUFB3, NDUFB4, NDUFB5, NDUFB7, NDUFC1, NDUFC2, NDUFS1, NDUFS4, NDUFS5, NDUFS6, NDUFS8, NECTIN4, NEDD4L, NELFCD, NEMF, NET1, NFE2L2, NFIA, NFIB, NFIC, NFKBIA, NFKBIZ, NHERF2, NHP2, NICOL1, NIFK, NIPBL, NIPSNAP2, NKTR, NMB, NME1, NME2, NME3, NME4, NOL7, NOP10, NOP14, NOP53, NOP58, NOSIP, NPC2, NPDC1, NPEPPS, NPIPB5, NPPC, NPY1R, NR4A1, NR4A2, NRBF2, NSMCE1, NSRP1, NSUN6, NUBP2, NUCB2, NUCLEOLIN, NUDT16L1, NUDT5, NUDT8, NUFIP2, NUPR1, OAS1, OAS2, OAZ1, OBSCN, OCEL1, ODAD3, ODF2, ODF2L, OGA, OGT, ONECUT2, ORMDL2, ORMDL3, OS9, OSBPL10, OSBPL9, OSTF1, OTUB1, P4HB, PA2G4, PABPC1, PABPN1, PACSIN2, PAFAH1B1, PAFAH1B3, PAIP1, PAK2, PALLD, PAM16, PAPSS2, PAQR6, PARD3, PARK7, PARP1, PARP9, PATJ, PBX1, PCBD1, PCBP1, PCBP2, PCED1B, PCMT1, PCMTD1, PCOLCE, PDAP1, PDCD4, PDCD5, PDIA3, PDIA4, PDIA5, PDIA6, PDK4, PDLIM1, PDLIM3, PDLIM7, PDRG1, PDXDC1, PDZD2, PDZK1IP1, PEA15, PEBP1, PEG10, PELI1, PER2, PERP, PET100, PFDN2, PFDN5, PFKP, PFN1, PFN2, PGAM1, PGAP3, PGK1, PGLS, PGRMC1, PHAX, PHB1, PHC3, PHF3, PHGDH, PHIP, PHKA2, PHLDA1, PHLDA2, PHLDA3, PHLDB2, PHOSPHO2, PHYH, PI15, PIEZO1, PIGX, PIK3R1, PILRB, PIM3, PIP, PIR, PISD, PITX1, PKIB, PKM, PLAAT2, PLAAT3, PLAAT4, PLAT, PLAUR, PLCG1, PLD3, PLEKHF2, PLK2, PLPP2, PLXNA3, PLXNB1, PMAIP1, PMP22, PNISR, PNMT, PNPLA2, PNPLA8, POLD2, POLD4, POLDIP2, POLDIP3, POLR2E, POLR2G, POLR2K, POLR2L, POP7, POR, PPA1, PPDPF, PPFIA1, PPIA, PPIB, PPP1CB, PPP1R10, PPP1R14B, PPP1R15A, PPP1R15B, PPP1R1B, PPP2R1A, PPP2R5C, PPP3CC, PPP4C, PPT1, PRDX1, PRDX4, PRDX5, PRDX6, PRELID1, PRKAA1, PRKDC, PRLR, PRNP, PRP4K, PRPF19, PRPF6, PRR13, PRR14L, PRR15, PRRC1, PRRC2B, PRRC2C, PRSS23, PSAP, PSCA, PSMA1, PSMA2, PSMA4, PSMA7, PSMB1, PSMB10, PSMB2, PSMB3, PSMB5, PSMB6, PSMB9, PSMC4, PSMD11, PSMD13, PSMD4, PSMD8, PSME1, PSME2, PSME3IP1, PSME4, PTBP3, PTGES, PTGES3, PTK2, PTMA, PTMS, PTPN6, PTPRC, PTPRF, PTPRK, PTRH2, PTS, PTTG1IP, PUF60, PXDN, PXMP4, PYCR1, RAB11A, RAB11FIP1, RAB13, RAB18, RAB1B, RAB25, RAB29, RAB34, RAB38, RAB3IP, RAB4A, RAB5A, RABGGTB, RAC1, RAC2, RACK1, RAD21, RALA, RALBP1, RALGAPA1, RALGAPA2, RALY, RAMP1, RAMP3, RAN, RANBP1, RANBP2, RAP1B, RAP2C, RASD1, RASEF, RASL11A, RB1CC1, RBBP8, RBFA, RBIS, RBL2, RBM17, RBM25, RBM3, RBM39, RBP1, RBX1, RCAN1, RCN1, RCN2, REEP5, REEP6, REPIN1, RGCC, RGS10, RHEB, RHOB, RHOBTB3, RHOC, RHOG, RHOV, RIF1, RIGI, RILPL2, RIMKLB, RNASET2, RND1, RND3, RNF139, RNF181, RNF187, RNF19A, RNF213, RNF39, RNFT1, RNPS1, RO60, ROMO1, RPA3, RPAIN, RPL10, RPL10A, RPL11, RPL12, RPL13, RPL13A, RPL14, RPL17, RPL18, RPL18A, RPL19, RPL21, RPL22, RPL23, RPL23A, RPL24, RPL26, RPL26L1, RPL27, RPL27A, RPL28, RPL29, RPL3, RPL30, RPL31, RPL32, RPL34, RPL35, RPL35A, RPL36, RPL36A, RPL36AL, RPL37, RPL37A, RPL38, RPL39, RPL4, RPL41, RPL5, RPL6, RPL7, RPL7A, RPL7L1, RPL8, RPL9, RPLP0, RPLP1, RPLP2, RPN1, RPN2, RPS10, RPS11, RPS12, RPS13, RPS14, RPS15, RPS15A, RPS16, RPS18, RPS19, RPS2, RPS20, RPS21, RPS23, RPS24, RPS25, RPS26, RPS27, RPS27A, RPS28, RPS29, RPS3, RPS3A, RPS4X, RPS5, RPS6, RPS6KA5, RPS6KB1, RPS7, RPS8, RPS9, RPSA, RSL1D1, RSRC2, RTN3, RTRAF, S100A10, S100A11, S100A13, S100A14, S100A16, S100A4, S100A6, S100A7, S100A7A, S100A8, S100A9, S100P, SAA1, SAC3D1, SACK1F, SAMD9, SAP18, SAR1B, SCCPDH, SCD, SCGB1D2, SCGB2A1, SCGB2A2, SCPEP1, SCUBE2, SDC1, SDCBP, SDHA, SDHAF3, SDHD, SEC11A, SEC14L2, SEC16A, SEC31A, SEC61B, SEC61G, SEC63, SELENBP1, SELENOH, SELENOM, SELENOP, SEMA4A, SEPHS2, SERF2, SERHL2, SERINC2, SERINC3, SERP1, SERPINA1, SERPING1, SERPINH1, SERTAD4, SET, SETD5, SETX, SEZ6L2, SF1, SF3A2, SF3B1, SF3B5, SFI1, SFSWAP, SFT2D1, SGSM2, SH3BGRL3, SH3GLB2, SH3PXD2B, SHOC2, SIDT1, SLAIN2, SLC16A3, SLC17A5, SLC20A1, SLC20A2, SLC25A1, SLC25A29, SLC25A3, SLC25A33, SLC25A37, SLC25A4, SLC25A5, SLC25A6, SLC30A7, SLC39A1, SLC39A4, SLC39A6, SLC3A2, SLC44A4, SLC50A1, SLC5A3, SLC5A6, SLC66A3, SLC7A5, SLC7A8, SLPI, SMARCA5, SMARCAD1, SMARCC2, SMCHD1, SMCO4, SMG1, SMIM14, SMIM22, SMIM26, SMIM30, SMS, SMTN, SNAP23, SNCG, SNF8, SNRPA, SNRPB2, SNRPD1, SNRPD2, SNRPF, SNRPG, SNU13, SNX3, SNX5, SNX9, SOCS1, SOCS3, SOCS7, SOD1, SOD2, SON, SOX2, SOX9, SP110, SPAG7, SPAG9, SPATA20, SPCS2, SPG7, SPICE1, SPIN3, SPINT1, SPINT2, SPTAN1, SPTBN1, SPTLC2, SPTSSA, SQSTM1, SREBF1, SREK1, SRGN, SRM, SRP14, SRP9, SRPK1, SRPRB, SRRM1, SRRM2, SRSF1, SRSF11, SRSF3, SRSF5, SRSF6, SRSF9, SSBP1, SSBP4, SSH2, SSR1, SSR2, SSR3, SSR4, SSU72, ST13, ST3GAL1, STARD10, STAT1, STAT3, STAU1, STAU2, STEAP4, STK17B, STK32C, STMN1, STMND1, STRAP, STX16, SUB1, SUCO, SUGP2, SUMO2, SUMO3, SUPT5H, SUPT6H, SURF1, SURF4, SUSD2, SYCP2, SYNE2, SYNGR1, SYNGR2, SYPL1, SYT1, TACO1, TACSTD2, TAF15, TAF1D, TAF7, TAGLN2, TALDO1, TANC1, TANC2, TAOK1, TAP1, TASOR2, TATDN1, TAX1BP1, TBCA, TBL1XR1, TBX10, TC2N, TCAP, TCP1, TEAD1, TERF1, TEX2, TFAP2A, TFF1, TFF3, TFPI2, TGIF1, THBS1, THEM6, THOC2, THRA, TIA1, TIMM13, TIMM17B, TIMM23B, TIMP1, TIPARP, TKFC, TLN1, TM4SF1, TM7SF2, TMBIM6, TMC5, TMCO1, TMED10, TMED2, TMED3, TMED9, TMEM106C, TMEM109, TMEM134, TMEM141, TMEM147, TMEM14C, TMEM165, TMEM167A, TMEM179B, TMEM203, TMEM205, TMEM208, TMEM258, TMEM263, TMEM45A, TMEM50A, TMEM59, TMEM86A, TMEM87A, TMEM87B, TMF1, TMOD3, TMSB10, TMSB15A, TMSB4X, TMT1A, TMX4, TNF, TNFAIP3, TNFRSF12A, TNFSF10, TNK2, TNRC18, TOB1, TOMM20, TOMM22, TOMM5, TOMM7, TOP1, TOR1AIP2, TP53BP1, TP53INP2, TPI1, TPM1, TPM3, TPM4, TPR, TPT1, TRA2A, TRAF4, TRAF7, TRAM1, TRIB1, TRIM47, TRIP10, TRIP11, TRIP12, TRIR, TRMT10C, TRMT112, TRPM2, TRPM4, TRPS1, TRUB2, TSC22D1, TSC22D3, TSKU, TSPAN1, TSPAN13, TSPO, TSSC4, TTC3, TTC6, TTC7A, TTLL4, TTLL5, TUBA1A, TUBA1B, TUBA1C, TUBB, TUBB3, TUBB4B, TUFM, TUFT1, TUT4, TXN, TXNDC17, TXNIP, TXNL1, TXNL4A, TYMP, U2AF1, U2SURP, UBA52, UBB, UBC, UBD, UBE2E1, UBE2E3, UBE2H, UBE2I, UBE2L6, UBE2Z, UBL5, UBN2, UBXN4, UCP2, UFC1, UFM1, UGCG, UHMK1, ULK1, ULK3, ULK4, UNC13A, UQCC5, UQCR10, UQCR11, UQCRH, UQCRQ, URM1, UROS, USE1, USP14, USP34, USP37, USP40, USP54, USP9X, UTRN, UVRAG, UVSSA, UXT, VASN, VBP1, VCL, VDAC1, VDAC2, VEGFA, VIRMA, VKORC1L1, VMP1, VPS13A, VPS13B, VPS13C, VPS28, VPS37B, VSNL1, VTCN1, VTI1B, VWA8, WAC, WBP1, WDR1, WDR45B, WDR48, WDR6, WDR83OS, WEE1, WFDC2, WHR1, WSB1, XBP1, XPNPEP3, XPO1, XRCC5, XRCC6, YBX1, YPEL2, YPEL5, YWHAG, YWHAH, YWHAQ, YWHAZ, ZBTB35, ZBTB43, ZC3H12A, ZC3H7A, ZC3HAV1, ZFAND2A, ZFAND5, ZFAND6, ZFP36, ZFP36L1, ZFP36L2, ZFPL1, ZG16B, ZKSCAN1, ZMAT4, ZMIZ1, ZMIZ2, ZMYM2, ZMYND8, ZNF10, ZNF207, ZNF385A, ZNF552, ZNF577, ZNF638, ZNF652, ZNF66, ZNF703, ZNF711, ZNF814, ZNF841, ZNF91, ZNFX1, ZNG1E, ZNHIT2, ZNHIT3, ZRANB2, ZSWIM6, ZYX
